Paper: PMC8534280
Gene lists read by software from the paper's tables and supplementary files (Rummagene). Names were converted to human gene symbols, whatever the organism studied; row order is not kept.

Column: cancers-13-05250.nxml--Targets
Caption: we discuss the recent advancement of metabolic strategies for liver cancer and anti-tumor immunity (**Table 2**)  Metabolic targets tested in vitro and/or in vivo for liver cancer and immune cellsHK2PKM2AMPKACCSCD1CD147GLS
Genes (5): SCD, PKM, GLS, HK2, BSG
